Paper: PMC10298541
Source: Rummagene, which extracts columns of genes from supplementary tables. Genes are given as human symbols even where the study used another organism, and not in the table's order.

Column: genes-14-01138.pdf-3-Gene
Genes (8): ARHGEF12, CARTPT, EXOC1, GIMAP1, GOLGA6L4, GOLGA6L9, LPP, YTHDC2
